Gene lists read by software from the paper's tables and supplementary files (Rummagene). Names were converted to human gene symbols, whatever the organism studied; row order is not kept.

Genes (26): C4B CATSPER2 CMTM1 CNIH4 CREBBP CRHR1 CX3CR1 CYP21A2 DEF8 DYNC2LI1 ECE1 EPHX1 GUCY1B1 KANSL1 LST1 MICA MOG MSTO1 RFC1 RPP21 SPATA33 SPG7 SRGAP3 TNXB TXNDC2 WEE1
Column: 43657_2023_100_MOESM11_ESM.xlsx-MR_for_UKB_diseases_FDR_0_05-Gene
Caption: Supplementary Table 6 Summary of the significant MR results for UKB disease phenotypes. Significance was determined as a false discovery rate of less than 5%. Effect: irQTL effect; SE: standard error for the irQTL effect; beta: genetic effect on the complex trait; se: standard error for beta; MR effect: causal effect estimate of the isoform on the trait based on MR; MR se: standard error for the MR effect (XLSX 447 KB)

Genes (177): ABCA2 ABCC8 ACADM ACADVL ADAM15 ADGRF5 ADRA1A ALG8 ANAPC11 ANTKMT AP1G1 AP1S3 ARHGEF15 ARL6IP4 ATG7 ATP5MJ ATP5MK CACNA1H CALCOCO2 CAST CATSPER2 CC2D2A CCDC12 CCDC163 CCDC198 CCNY CDH13 CDHR1 CHLSN CHMP3 CHST12 CHURC1 CLCN7 CMKLR2 CMTM1 COMT CORO1B CREBBP CRELD2 CRTC3 CTNNA2 CTNNA3 CYB5A CYP3A5 DDX17 DDX60L DEF8 DGLUCY DHX33 DLG4 DMAC2 DOCK7 DRC7 DROSHA EIF3CL EIF4E3 EIF6 EPM2A ETV4 ETV7 FABP6 FAM228B FCER2 FCGR2C FGF1 FGF8 FLNB FOXN3 FOXO3 FRS2 FURIN GALNT16 GHRL GPAM GUCY1B1 HES4 HINT1 IFI27 IGSF3 ITGB2 JPH3 KHNYN LEO1 MALT1 MAP3K19 MAP4K5 MARF1 MBP MCM8 MICA MKX MMAB MOG MRS2 MUC1 MYH14 MYH2 NBL1 NDUFS5 NIPA1 NOL3 NPIPA7 NQO2 NRG1 NUDT1 NUDT2 OAS1 PAIP2 PCSK6 PILRA PLGLB1 PMF1 POLG POLR1E PRM2 PSMA8 PSMG4 PTPN20 RABEP1 RALYL RBIS RHCE RNF130 RNH1 RPL31 RPP21 RPS10 RPS6KA2 RRM2B RYR3 SARDH SCAMP3 SDR39U1 SERGEF SERINC2 SFTPC SH3YL1 SHBG SLC28A1 SLC4A4 SLIRP SNX17 SPAG8 SPG7 SPMIP3 STMN1 STPG1 SYCP3 TBC1D31 TBC1D3F TCP11 TEX2 THTPA TMEM225B TMPRSS6 TNFAIP3 TNIK TP53INP1 TP73 TPD52L1 TRMT1 TSLP TSPAN10 TSPAN9 TTK TXNDC16 TYW3 ULK3 VEGFB WDHD1 XRCC4 ZDBF2 ZFP91 ZFR2 ZNF573 ZNF577 ZNF664
Column: 43657_2023_100_MOESM6_ESM.xlsx-Substantia_nigra-gene_name
Caption: Supplementary Table 1 List of significant irQTL for the 13 brain regions. chr: chromosome; pos: base pair position; ref allele: reference allele; effect allele: coding allele; maf: minor allele frequency; n: sample size; beta: effect size; se: standard error; p: p-value (XLSX 269 KB)

Genes (235): ABCC8 ACOT11 ACP1 ADAM15 ADGRF5 AGAP9 ALDH4A1 ALOX5AP ANGPT1 APOL3 ARHGEF12 ARL17A ARL6IP4 ATP1A4 ATP5MK ATP6V1G2 BAIAP2 BAIAP3 BCS1L BTN2A2 BTN3A1 C1QTNF1 C1QTNF5 CACNA1H CAST CBS CCDC198 CCN6 CCNY CDHR1 CDK20 CEP44 CFAP57 CHL1 CHLSN CLCN7 CMTM1 COL13A1 COL9A1 CPNE7 CREB3L3 CREBBP CRELD2 CRHR1 CRIPTO CRTC3 CSNK2B CTDSPL CX3CR1 CYP3A43 CYP3A5 DCAF5 DCHS2 DEF8 DGLUCY DISC1 DOCK7 DPEP3 DROSHA EHHADH ELFN2 EMID1 EPM2A EQTN ERBB4 ETV7 EYA1 FCAR FCER2 FCGR2C FGF1 FGF8 FGL1 FLNB FN3KRP FOXO3 FXYD3 GAB2 GATC GOLGA6L9 GOLGA8B GPAM GRTP1 GZMM HELLS HINFP HINT1 HYAL1 HYDIN HYOU1 IFI27 IL15 IRF4 ISLR2 ITGA2 ITIH1 ITM2C JPH3 KAT6A KCNC4 KCNJ16 KCTD1 KHNYN KIAA0319 KLC1 KLK10 KLK11 KLK2 KLK8 LILRA2 LLGL2 LRRC14 LRRC31 LSM4 LYPD5 LYRM4 MAEL MARF1 MBP MCMDC2 MDH2 MDM4 MIPOL1 MKX MRPL11 MTHFSD MUC1 MUC20 MYH14 MYH2 MYL12B NAE1 NDUFS5 NFIA NIPA1 NKRF NPIPA3 NPM2 NQO1 NQO2 NRG1 NUTM2G OAS1 PAIP2 PCDHA11 PCDHGA11 PCSK6 PDE4DIP PDXDC1 PFDN6 PIGN PIGQ PILRA PLEC PLEKHM1 PMF1 POLG POLR1E POLR1H PSD3 PSEN1 PSMG4 RASA4 RCAN3 RGS12 RHBG RHCE RNF19A RNH1 RO60 RPL14 RPL17 RPL31 RPS6KA2 RRM2B RUBCNL SCN3A SCRN1 SDR39U1 SEMA4B SERGEF SH3YL1 SHMT1 SLC26A11 SLC35G2 SLC4A4 SLIRP SNCA SOX6 SPINK2 SPMIP3 SPOCK2 SRGAP3 STPG1 SULT1A1 SYBU TAP2 TBC1D31 TBC1D3F TBC1D7 TCP11 TEX2 TMEM138 TMEM179 TMEM40 TMEM51 TMEM9 TMPRSS13 TNFAIP8 TNNT1 TNXB TOB1 TP53INP1 TPD52L1 TPTE2 TRAPPC3 TRIM3 TRIM7 TRMT1 TRPV1 TSLP TSPAN9 TTC7A TYW3 UBE3B ULK3 VEGFB XKR9 ZBTB20 ZIM2 ZNF211 ZNF276 ZNF286A ZNF419 ZNF641
Column: 43657_2023_100_MOESM6_ESM.xlsx-Cerebellum-gene_name

Genes (155): ACADM ACADVL ACCS ACKR4 ACRV1 ADAM15 ADRA1A AFAP1L2 AKIP1 AP1G1 APPBP2 ARHGEF15 ARID1B ARL17A ARL6IP4 ATP5MK C18orf32 CACNA1C CALCOCO2 CASP9 CAST CATSPER2 CCDC163 CCDC32 CCL20 CCNY CEP41 CES4A CHLSN CNPY2 CPNE1 CPNE7 CRELD2 CUTA CYB5A CYP2C8 DCAF5 DCUN1D4 DDHD2 DDX17 DDX39B DDX60L DGLUCY DUSP4 EHHADH ELAVL3 ELP2 ENOSF1 ERMARD FAM221A FAM228B FAS FCER2 FCGR2C FOXN3 GPAM GRAMD2B GUCY1A2 HAP1 HELLS HES4 HGH1 HINT1 ICA1 IFI27 IGSF3 IPO4 ITGB2 ITPA JRK KIAA0513 KIF13A KIF22 KIRREL2 KLK7 LILRA6 LY6K LYRM4 MAP3K19 METTL23 MKX MLF1 MMAB MRPL11 MRPL43 MS4A14 MYL12B MYOF N4BP2L1 NDUFS5 NETO2 NEU4 NIPA1 NOL3 NQO2 NRG1 NSUN4 NUDT1 OAS1 PCCB PCSK6 PDE4DIP PDPK1 PFDN6 PLGLB1 PMF1 PPIL2 PSMG4 PXK PYCR1 RABEP1 RASA4B RBIS RET RHCE RHOC RNF19A RPL31 RPP21 RYR3 SCHIP1 SERGEF SERPINB2 SETD3 SH3YL1 SLC35E2B SLC4A4 SLIRP SPATA13 SPG7 SPMIP6 SRGAP3 ST3GAL3 STOX1 STPG1 SULT1A1 TBC1D3F TNFAIP3 TNIK TP53INP1 TPD52L1 TRAPPC3 TRAPPC6B TRMT1 TSPAN9 TYW3 UBE3A UBE3B ULK3 UQCRB VEGFB ZDBF2 ZFR2 ZFYVE19 ZNF20
Column: 43657_2023_100_MOESM6_ESM.xlsx-Anterior_cingulate_cortex_BA24-gene_name

Genes (156): ACADVL ADAM15 ADAM29 AFAP1L2 ANAPC13 ANGPT1 ANTKMT ARL17A ARL6IP4 ATP5MK ATPSCKMT B3GAT3 C4B CA1 CALCOCO2 CAST CATSPER2 CCNY CDHR1 CHAT CLEC4M CMKLR2 CMTM1 CNPY2 COLEC11 CPNE1 CRELD2 CYB5A DCAF5 DDX19B DDX60L DEF8 DGKB DGLUCY DHRS4 DHRS9 DOCK7 DRD3 ENOSF1 EPCIP EPHX1 ERMARD FAT4 FMN1 FOXO4 FXYD3 GALNT16 GFAP GGCT GH1 GNA12 GRAMD2B HAP1 HELLS HES4 HINT1 IFI27 IFT27 IFTAP IL1RAP IL24 IL5RA IPO4 ITGAX KCNE1 LASP1 LEMD1 LIPF LRRN2 LSS LYNX1 MED23 MELK MLF1 MMAB MRPL11 MRPL55 MXI1 MYL12B N4BP2L1 NDUFS5 NEU4 NOX4 NPIPA2 NQO2 NR1H4 NR1I2 NUDT1 NUDT2 OAS1 P2RX2 P2RX7 PAFAH1B2 PARP2 PDE4DIP PDPK1 PKD2L1 PLEKHB1 PLGLB1 PLIN3 PMF1 PPP2R2B PRL PRR5 PSMC3IP PXK RASA4 RBIS RDM1 RHD RHOC RHOH RNF19A RNH1 RPGRIP1L RPL17 RPL31 RPS6KA2 RPSA RRM2B RUNX2 RXRA SALL1 SCN3A SERGEF SH3YL1 SLC25A17 SLC35E2B SLC35G2 SLIRP SMAD9 SMIM8 SOCS5 SPAG8 SPG7 SPMIP3 TAC3 TBC1D31 TBC1D3F TMEM225B TNFAIP8 TNNT1 TPTE2 TRMT1 TRPV1 TSPAN10 ULK3 VEGFB VMO1 WDR5 WEE1 ZBTB1 ZFR2 ZFYVE19 ZIM2 ZNF343
Column: 43657_2023_100_MOESM6_ESM.xlsx-Hypothalamus-gene_name

Genes (190): ACADM ACADVL ACP1 ACSL3 ADAM15 ADAM29 ADRA1A AFAP1L2 ANGPT1 ANTKMT ARHGAP33 ARL17A ARL6IP4 ARRDC2 ATP5MK BTN3A1 CA1 CALCOCO2 CATSPER2 CCN6 CCNY CDHR1 CERS3 CFC1 CHCHD7 CKMT2 CLEC4M CMKLR2 CMTM1 CNPY2 COLEC11 CRELD2 CRHR2 CRTC3 CUTA CYB5A CYP3A5 DCAF5 DEF8 DGLUCY DHRS9 DIO1 DNMT1 DOCK7 DPP6 DYNC2LI1 EFNA1 ERMARD ESR2 ESRRG FAM228B FAM3C FCGR2C FMO1 FOXN3 FOXO3 FRS2 FURIN FXYD3 GAD1 GFAP GH1 GHRL GLRA1 GRAMD2B HAP1 HELLS HES4 HINT1 ICAM2 IFI27 IGSF3 ITGAX ITGB2 ITM2C ITPA KANSL1 KAT6A KCNMB3 KIAA0319 KIF13A KLHDC8A LIMS1 LIPF LRRC23 LRRN2 LYNX1 LZTFL1 MALT1 MDGA2 MED23 MICOS10 MLF1 MMAB MUC20 MVP MYL12B N4BP2L1 NAT1 NDUFC1 NENF NEU4 NEURL4 NOX4 NPFFR2 NQO2 NUDT2 OAS1 P2RX2 PARK7 PARP2 PDLIM2 PDZD7 PGAP2 PIERCE1 PIK3C2G PIK3CG PIK3R5 PLEKHB1 PLGLB1 PMF1 PPIL2 PRB1 PRL PROX2 PTER PTK7 PXK RAD51AP1 RBFOX1 RET RGS12 RHOC RNF182 RNF19A RNF212 RNF40 RPL31 RPP21 RPS6KA2 SCRN1 SEMA4B SERGEF SETD3 SH3YL1 SHMT1 SLC25A17 SLC35E2B SLC35G2 SLC39A12 SLC39A2 SLIRP SMAD9 SMUG1 SNX10 SOCS5 SPATA22 SPATC1L SPG7 SRGAP3 SYT6 TBC1D31 TBC1D3F TMEM114 TMEM200A TMEM225B TNFAIP8 TNNT1 TP53INP1 TPD52L1 TPTE2 TRMT1 TRPM1 TRPV1 TTYH1 TXNDC16 TYW3 ULK3 UQCRB VEGFB VMO1 VNN2 WDHD1 XRCC4 YWHAB ZBTB1 ZFYVE19 ZIM2 ZNF419 ZNF664
Column: 43657_2023_100_MOESM6_ESM.xlsx-Frontal_Cortex_BA9-gene_name

Genes (253): ABCC8 ACADM ACTG1 ADAM15 ADCY1 AFAP1L2 AGAP9 AGPAT3 ALDH18A1 ALG8 ALOX5AP ANKRD17 ANTKMT AP1G1 APC ARHGEF12 ARHGEF15 ARL17A ARL6IP4 ARMC8 ATN1 ATP1A4 ATP5MK B3GALT5 BAIAP3 C18orf32 CA1 CACNA1C CACNA1H CALCOCO2 CAST CATSPER2 CATSPERQ CCDC163 CCN6 CD36 CD63 CDH13 CEP120 CFAP57 CGREF1 CHLSN CHMP3 CHN2 CLCN6 CMKLR2 CMTM1 CNPY2 CPNE1 CPNE7 CREBBP CRELD2 CRTC3 CSNK2B CTDSPL CTNNBL1 CYP21A2 CYP2D6 CYP3A43 DCAF5 DDC DDHD1 DDX60L DGLUCY DHRS9 DISC1 DOCK7 DYNC2LI1 ECT2 EFS EHHADH EIF4E3 EIF6 EMID1 ENDOV ENOSF1 EPM2A ERBB4 ETFDH FCAR FCGR2C FGL1 FLNB FLYWCH2 FOXN3 FOXO3 FURIN GAB2 GCDH GHRL GPAM GRAMD2B GSTM3 GTF2IRD2 GUCY1A2 GUCY1B1 HABP2 HES4 HINT1 HPS4 HTR4 HYAL1 HYOU1 IFI27 IGFALS IGSF3 ITGB1BP1 ITPA KHNYN KIAA0319 KIF13A KLHL5 KLK2 LEO1 LILRA1 LRRC39 LRRN3 LSM4 LSS LYPD5 MAEL MALT1 MAP3K19 MAPK8IP3 MARF1 MBP MCMDC2 MDM4 MGST2 MLF1 MMAB MRO MRPL11 MRPL24 MTNAP1 MYH14 MYH2 MYL12B MYO9B NAE1 NCALD NDUFS5 NEU4 NIPA1 NOX4 NPIPA2 NPIPA3 NQO1 NQO2 OAS1 OSBPL8 P2RX2 PCCB PCDHGA11 PCSK6 PCTP PDE4DIP PDPK1 PKD1 PLEKHB1 PMF1 POLR1E POU1F1 PPIL2 PRM2 PRMT8 PRSS21 PSEN1 PTPN20 RABEP1 RASA4 RBM19 RHOBTB2 RNF19A RPL17 RPL31 RPP21 RPS10 RRM2B RUBCNL RYR3 SARDH SCAMP3 SCN3A SCRN1 SERGEF SERINC2 SERINC5 SERPINB2 SETD3 SFTPC SH3YL1 SLC26A5 SLC35E2B SLC44A2 SLC4A4 SLC5A10 SLIRP SMC2 SMUG1 SPG7 SPMIP3 SRGAP3 SSC5D SSTR5 STMN1 STOX1 SULT1A1 SYCP3 TBC1D31 TBC1D3F TBC1D7 TBX5 TCP11 TEF THEMIS2 THTPA TLE5 TMEM179 TMEM225B TMEM230 TMEM91 TNFAIP8 TNIK TP53INP1 TPGS2 TRMT1 TRPM6 TRPV1 TSLP TSPAN9 TUBD1 TXNDC16 TXNDC2 UBE2E1 UBE3B USP8 VEGFB VMO1 WDHD1 WDR5 XKR9 XRCC4 ZDBF2 ZFR2 ZFYVE19 ZIM2 ZNF20 ZNF276 ZNF286A ZNF347 ZNF664 ZP3
Column: 43657_2023_100_MOESM6_ESM.xlsx-Cortex-gene_name

Genes (78): ACADM ACTG1 ADAM15 AFAP1L2 ALG8 AMPD3 ARL17A ATP5MK BTNL8 CALCOCO2 CASP5 CAST CCDC62 CDHR1 COLEC11 CYB5A DEDD2 DGKG DGLUCY DMAC2 DOCK7 ENOSF1 ESRRG FAM228B FOXN3 FXYD3 GABPB1 GRAMD2B HAP1 HINT1 HRK IFI27 IGF2 KIAA0319 LIPF MDM2 MLF1 MMAB MRPL11 NDUFS5 NEU4 NOX4 PARP2 PDE4DIP PLGLB1 PMF1 PRM2 RABEP1 RASA4B RBIS RGS20 RNH1 RPL31 RPP21 RPSA SERGEF SETD3 SH3YL1 SLC22A7 SLC35E2B SLIRP SPG7 SPMIP8 STPG1 TBC1D3F TMEM235 TNFAIP8 TPD52L1 TRMT1 TYW3 UBE3B ULK3 UQCRB VEGFB XPNPEP3 XRCC4 ZFR2 ZFYVE19
Column: 43657_2023_100_MOESM6_ESM.xlsx-Amygdala-gene_name

Genes (202): ABCC8 ACADM ACADVL ACSL3 ADAM15 ADGRL1 AFAP1L2 AGAP9 ANTKMT AP1G1 APLNR APOL3 ARHGEF12 ARHGEF15 ARL17A ATG4C ATP1A4 ATP5MK BOLA2 C18orf32 C4B CACNA1C CALCOCO2 CATSPER2 CCDC163 CCN6 CCNY CDH13 CDHR1 CDK11B CFAP57 CHMP3 CHST12 CLCN7 CLSPN CMTM1 CPNE1 CPNE7 CREBBP CUTA CYB5A CYP2D6 CYP3A43 CYP3A5 DCAF5 DCUN1D4 DDHD2 DDX4 DDX60L DGKG DGLUCY DICER1 DMAC2 DOCK7 DRC11 DRC7 ECE1 EFS EHHADH EIF3CL EIF4E3 ELP2 EMC6 EMID1 ENOSF1 ERBIN ERMARD FCGR2C FCGR3B FGF1 FGL1 FOXN3 FXYD4 FZD6 GPAM GRAMD2B GRTP1 GUCY1A2 GUCY1B1 HAP1 HES4 HINT1 HIPK2 HTR4 HYOU1 IFI27 INSR IPO4 ITGA2 ITGB2 ITPA KHNYN KIF13A LAMA2 LEFTY2 LEO1 LILRA1 LNPEP LRRC14 LRRN3 LYPD5 MAEL MALT1 MARF1 MICA MKX MLF1 MMAB MOCS2 MRPL11 MRPS21 MS4A15 MS4A6A MYH14 NBPF9 NDUFS5 NEU4 NMRK2 NPIPA7 NQO2 NSG1 OAS1 OSBPL8 P2RX6 PARP2 PCSK6 PDE4DIP PDLIM2 PDPK1 PLEC PLGLB1 PMF1 POLR1H POP1 PPARGC1B PPIL2 PRM2 PSEN1 PTCRA RABEP1 RASA4 RBIS RCAN3 RHD RHOC RNH1 RPL31 RPP21 RPS6KA2 RYR3 SARDH SCN3A SDR39U1 SEC24C SERGEF SETD3 SFTPC SH3YL1 SHMT1 SLC35E2B SLC4A4 SLC5A10 SLIRP SMN2 SMUG1 SPATA13 SPATC1L SPG7 SPMIP3 STMN1 STPG1 SYCP3 TACR1 TBC1D3F TBXAS1 TCP11 TLE5 TMEM179 TMEM9 TMPRSS6 TNFAIP3 TP53INP1 TPD52L1 TRMT1 TSPAN9 TXNDC16 TYW3 ULK3 VEGFB VMO1 WDHD1 WDR86 XKR9 XRCC4 ZDBF2 ZIM2 ZNF155 ZNF347 ZNF630 ZNF641 ZNF664 ZYX
Column: 43657_2023_100_MOESM6_ESM.xlsx-Hippocampus-gene_name

Genes (173): ACADM ACADVL ACP1 ACTG1 ACVR1 ADAM15 AFAP1L2 ANAPC13 ANAPC15 ANGPT1 ANTKMT APBB1 ARL17A ARL6IP4 ARPP21 ASRGL1 ATP5MC1 ATP5MK ATPSCKMT BMP1 C12orf43 C18orf32 CACNA1C CACNA1H CALCOCO2 CATSPER2 CHAT CHLSN CHN2 CHRND CLEC4G CLEC4M CMKLR2 CMTM1 CNIH4 CNPY2 COLEC11 CORO1B CREBBP CRELD2 CRTC3 CUTA CYB5A DCAF5 DDC DEF8 DGLUCY DHRS9 DLX1 DMAC2 DNMT1 DPEP1 ECI2 ENOSF1 ERBIN ESRRG FAM228B FAT4 FCGR2C FOXO3 FRS2 FURIN GFAP GLRA1 GRAMD2B HAP1 HES4 HINT1 HTR4 IFI27 IFT27 IGSF3 IL1RN JPH3 KANSL1 KCNE1 KHNYN KIAA0319 LDAH LILRA2 LRRN2 LYNX1 MALT1 MAP4K5 MDH2 MED23 MLF1 MMAB MOCS2 MSTO1 MUC20 MYL12B NDUFS5 NENF NEU4 NOX4 NPHP4 NPRL3 NQO2 NTM NUDT1 OAS1 OSBPL8 OTOF PAFAH1B2 PARK7 PDE4DIP PDLIM2 PDPK1 PDXDC1 PKD2L1 PLEKHB1 PLGLB1 PMF1 PRL PRM2 PSCA PSMC3IP PTPN20 RASA4B RBIS RBM14 RGS7 RHD RHOC RNF19A RNF212 RPL17 RPL31 RPP21 RPS10 RPS6KA2 RRM2B RTBDN RUBCNL RUNX2 SCN3A SERGEF SFTPC SH3YL1 SLC39A4 SLIRP SOCS5 SPG7 SPMIP3 SRGAP3 SYBU SYCP3 TBC1D31 TBC1D3F TLE5 TMEM200B TMEM225B TMEM91 TNIK TPD52L1 TPTE2 TRMT1 TSPEAR TYW3 UBE3B ULK3 UMODL1 VANGL1 VEGFB WDHD1 XPNPEP3 XRCC4 ZDBF2 ZFYVE27 ZNF641 ZNF664 ZRANB3
Column: 43657_2023_100_MOESM6_ESM.xlsx-Putamen_basal_ganglia-gene_name

Genes (176): ACADM ACADVL ACSL3 ADAM15 ADAM29 AFAP1L2 ANGPT1 ANTKMT APBB1 ARL6IP4 ATP5MK ATPSCKMT BBS12 BTN3A1 CA1 CACNA1H CALCOCO2 CALCR CAST CCDC68 CD209 CDHR1 CFC1 CHAT CHLSN CHN2 CIB1 CMKLR2 CMTM1 CNTN6 COLEC11 CPNE1 CPNE7 CREBBP CRELD2 CUTA CYB5A CYP3A5 DCAF5 DDHD1 DDX39B DEDD2 DEF8 DGKB DGLUCY DHRS9 DOCK7 DPEP1 DPP10 DRD3 ECE2 ENDOV ENOSF1 EQTN ERBB4 ESR2 FAM228B FMN1 FOXN3 GOLGA6L9 GOSR1 HAP1 HES4 HES7 HINT1 HMMR HTR4 IFI27 IFT27 IGSF3 IL12RB2 KANSL1 KAT6A KCNE1 KCNMB3 KCTD20 KHNYN KIF13A KLK7 KLRD1 LEMD1 LRRN2 MALT1 MAP4K5 MAST4 MDH2 MED23 MMAB MRPL11 MTUS1 MUC20 MYL12B N4BP2L1 NAT1 NDUFS5 NEU4 NIPA1 NME4 NOX4 NPIPA2 NPIPA3 OAS1 OCIAD2 OSCP1 PACRGL PAFAH1B2 PARK7 PARP2 PDPK1 PLEKHB1 PMF1 POU1F1 PPA2 PRAME PRL PRM2 PROX2 PRR5 RASA4B RBIS RFC1 RGS20 RHOC RHOH RNF19A RNF212 RNH1 RPL31 RPP21 RPS10 RPS6KA2 RPSA SCN3A SERGEF SERPINI1 SFTPC SIGLEC7 SLC25A17 SLIRP SMIM8 SOCS5 SPATA22 SPATA33 SPG7 SPINK2 SRGAP3 SYBU TBC1D31 TBC1D3F THAP3 TLE5 TMBIM4 TMEM129 TMEM200A TMEM52B TMOD2 TNFAIP8 TNIK TNNT1 TP53INP1 TPD52L1 TRMT1 TRO TYW3 UBE3B ULK3 UROC1 VANGL1 VEGFB WDHD1 XRCC4 ZFP91 ZFR2 ZFYVE27 ZIM2 ZNF286A
Column: 43657_2023_100_MOESM6_ESM.xlsx-Nucleus_accumbens_basal_ganglia-gene_name

Genes (198): ACADM ACP1 ACSL3 ACVR1 ADAM12 ADAM15 ADCY1 AFAP1L2 ALDH1L2 ANTKMT APBB1 ARL17A ARL6IP4 ASRGL1 ATP5MK BLOC1S5 C18orf32 C4B CA1 CACNA1H CALCOCO2 CATSPER2 CCNY CD209 CES5A CFAP410 CHAT CHL1 CHN2 CMKLR2 CNPY2 COLEC11 CORO1C CREBBP CRELD2 CRHR1 CYB5A DCAF5 DDC DEDD2 DEF8 DGKB DGLUCY DHRS9 DISC1 DLX1 DOCK7 EIF4E3 ENDOV ENOSF1 EQTN ERBB4 ESR2 ESRRG FAM181A FAM228B FCGR2C FDPS FMO1 FOXN3 GH1 GHRL GLRA1 GOLGA6L9 GRAMD2B HAP1 HES4 HINFP HINT1 HLA-A HMMR HSDL2 HTR4 ICAM2 IFI27 IGSF3 IL5RA ITPA KAT6A KCNE1 KHNYN KIAA0319 LAMA2 LEMD1 LILRB1 LRRN2 LYNX1 MALT1 MAP4K5 MARF1 MDH2 MDM4 MED23 MLF1 MMAB MRPL11 MTHFSD MUC20 MVP MYO7A N4BP2L1 NDUFS5 NEU4 NEURL4 NME4 NPIPA3 NR1I2 NT5C NUDT1 OAS1 OS9 PAFAH1B2 PARK7 PDE11A PDE4DIP PDLIM3 PDPK1 PER3 PIK3CG PLEKHB1 PLPPR3 POLR1H PRL PRM2 PROX2 PRR5 PRSS37 PTER PTK7 RABEP1 RAD51D RBIS RELL1 RFC1 RHOC RHOH RNF19A RNF212 RPL14 RPL17 RPL31 RPP21 RPS10 RRM2B RUBCNL RXFP1 SAMD9 SCAMP3 SCN3A SCRN1 SERGEF SFTPC SH3YL1 SLC16A3 SLC19A1 SLC35E2B SLIRP SOCS5 SRGAP3 STOX1 SYBU TAB2 TBC1D3 TBC1D31 TBC1D3F THEMIS TLE5 TMEM200A TMEM200B TMEM225B TMEM230 TMEM52B TMOD2 TNIK TP53INP1 TPD52L1 TPM1 TRIQK TRMT1 TRPC7 TRPM1 TRPT1 TYW3 UBE3B UQCRB UROC1 USP8 VEGFB VNN2 WDHD1 XRCC4 ZBTB20 ZFR2 ZFYVE27 ZIM2 ZNF155 ZNF20 ZNF286A
Column: 43657_2023_100_MOESM6_ESM.xlsx-Caudate_basal_ganglia-gene_name

Genes (127): ABCC8 ACADM ACSL3 ADAM15 AGAP9 ARHGEF15 ARL17A ARL6IP4 ATP5IF1 ATP5MK ATP6V1G2 C15orf40 CALCOCO2 CAMKK2 CAST CATSPER2 CCDC198 CCNY CFAP61 CHN2 CHST8 CMTM1 CNIH4 COL6A3 CREB3L3 CRELD2 CTDSPL CTNNA3 CYB5A DBI DCUN1D4 DGKG DGLUCY DMAC2 DRC4 ENOSF1 FAIM FCAR FCER2 FCGR2C FGF1 FOXN3 GCDH GDA GHRL GUCY1A2 GUCY1B1 IFI27 JPH3 KANSL1 KIF1B KIRREL2 LGALS9 LILRA1 LRRC27 LSP1 LST1 LYPD5 MAEL MALT1 MBP MLF1 MMAB MOG MRPL43 MRS2 MS4A7 MUC20 MYH14 NDUFS5 NEU4 NQO2 NRG1 NUDT2 OAS1 OLR1 PARK7 PDE4DIP PDPK1 PLGLB1 PMF1 PSMG4 PTPN20 PYCR1 RABEP1 RASA4 RBFOX1 RBIS RGS12 RHCE RNF19A RNF212 RNH1 RPL31 RPP21 RPS10 RPS6KA2 SCAMP3 SERGEF SFTPC SH2D2A SH3YL1 SLC4A4 SLIRP SNRPD1 SPG7 SPMIP3 STMN1 STPG1 SYBU TBX5 TEX2 TNFAIP8 TNNT1 TP53INP1 TRIM4 TRMT1 TSPAN9 TUBB3 TYW3 ULK3 VEGFB VMO1 XRCC4 ZDBF2 ZFYVE27 ZNF138
Column: 43657_2023_100_MOESM6_ESM.xlsx-Spinal_cord_cervical_c-1-gene_name

Genes (204): ABCA2 ABCC8 ACADVL ACP1 ACSF2 ACSL3 ADAM15 ADAMTSL1 ADGRF5 AFAP1L2 AGAP9 ALDH3A1 ALG8 ANGPT1 ANKS1B AP1G1 APOL3 ARHGEF15 ARL17A ARL6IP4 ATP5MK ATP6V1G2 BAIAP3 BTN3A1 C11orf21 C18orf32 CACNA1C CAST CATSPER2 CAV3 CCDC102B CCDC163 CD101 CD36 CD8B CDH13 CDHR1 CFC1 CHLSN CHRM2 CNPY2 COL13A1 CREB3L3 CREBBP CRELD2 CRHR1 CRIPTO CUTA CX3CR1 CYP3A43 DCAF5 DCP2 DEF8 DGLUCY DISC1 DMAC2 DOCK7 DRC11 DROSHA EFS EIF3CL EIF4E3 EMID1 ENTPD4 ERAP1 ERLIN2 ERMARD EYA1 FCAR FCGR2C FCGR3B FGF1 FGF8 FOXN3 FOXO3 FURIN GAB2 GHRL GIGYF2 GPR17 GSKIP GSTK1 GUCY1A2 GZMM HINFP HINT1 HYAL1 HYOU1 IFI27 IGSF3 IL15 ITPA KIAA0319 KIF13A KIF25 KLK2 LLGL2 LRRC14 LRRC31 LRRN3 LSS MALT1 MDH2 MICA MLF1 MMAB MOCS2 MRPL11 NAE1 NAIP NIPA1 NME4 NPIPA3 NQO2 NRG1 NUDT1 OAS1 ONECUT1 OS9 OSBPL8 PAIP2 PCDHGA11 PDXDC1 PDZD9 PFDN6 PIGQ PILRA PKD1 PLEC PMF1 PPA2 PPIE PRAME PRM2 PSMD6 PSMG4 PTPN20 RASA4 RBIS RBP1 REV3L RGS12 RHBG RNF19A RO60 RPL14 RPL31 RPS10 RPS6KA2 RUFY2 RYR3 SCN3A SCRN1 SECISBP2L SEMA4B SERHL2 SETD3 SH3YL1 SHMT1 SLC26A5 SLC4A4 SLIRP SPG7 SPMIP3 STPG1 SULT1A1 SYCE1 SYN3 SYTL2 TAP2 TBC1D3F TC2N TCP11 TLE5 TMEM139 TMEM14B TMEM179 TMEM273 TMEM51 TNFAIP3 TNNT1 TP53INP1 TPTE2 TRIM3 TRMT1 TRMT2A TRPV1 TRPV3 TSLP TSPAN9 TTC7A TYW3 ULK3 VEGFB XKR9 XRCC4 ZDBF2 ZFYVE27 ZNF347 ZNF385B ZNF419 ZNF573 ZNF641 ZNF839
Column: 43657_2023_100_MOESM6_ESM.xlsx-Cerebellar_Hemisphere-gene_name

Genes (94): ACADM ACADVL ACRV1 ADAM15 ARL6IP4 ATP5MC1 ATP5MK ATP6V1G2 C4B CATSPER2 CCN6 CEP120 CGREF1 CHLSN CNPY2 CPNE7 CREBBP CRELD2 CRHR1 CUTA CYP21A2 CYP2D6 DCAF5 DCUN1D4 DDHD2 DEF8 DMAC2 ECE2 EFNA1 EFS ENTPD4 ERBB4 ERBIN ETV7 FAIM FAM221A FAM228B GAB2 GATC GHRL GOLGA6L9 HES4 IGSF3 ITM2C ITPA KANSL1 KCNMB3 LRRN3 MDH2 MGST2 MICA MMAB MRPL11 MRPL24 MRPL43 MRPL55 MRPS21 NAT1 NPIPA3 NQO2 NUDT1 OS9 PIGQ PLIN3 PPA2 PTK7 RABEP1 RAD51D RBIS RFC1 RNF182 RPGRIP1L RPP21 RPS10 RUBCNL SETD3 SHMT1 SLC35E2B SLC5A10 SNCA SPG7 TCP11 THAP3 TMEM138 TMEM91 TNXB TPTE2 TRMT2A ULK3 XPNPEP3 YWHAB ZBTB1 ZFP91 ZNF419
Column: 43657_2023_100_MOESM10_ESM.xlsx-MR_for_neuro-traits_FDR_0_05-Gene
Caption: Supplementary Table 5 Summary of the significant MR results for neuro-related phenotypes. Significance was determined as a false discovery rate of less than 5%. Effect: irQTL effect; SE: standard error for the irQTL effect; beta: genetic effect on the complex trait; se: standard error for beta; MR effect: causal effect estimate of the isoform on the trait based on MR; MR se: standard error for the MR effect (XLSX 351 KB)

Paper: PMC10260721
